Paper: PMC11746037
Gene lists read by software from the paper's tables and supplementary files (Rummagene). Names were converted to human gene symbols, whatever the organism studied; row order is not kept.

Column: Table9.xlsx-pvals_cases_controls-gene
Genes (5): CEACAM5, LCN2, RETN, SELE, TFF3
